Paper: PMC6210191
Gene lists read by software from the paper's tables and supplementary files (Rummagene). Names were converted to human gene symbols, whatever the organism studied; row order is not kept.

Column: 41426_2018_Article_175.nxml--Unnamed_0
Caption: (www.imgt.org/IMGT_vquest/vquest) was used to analyze variable genes of monoclonal antibodies. As shown in Table **1**  Gene family analysis of monoclonal antibodiesIGHVF2H6BF8F4F8BE7F6BE10
Genes (5): ATP5PF F2 F8 HMX1 IGH
